Source: Rummagene, which extracts columns of genes from supplementary tables. Genes are given as human symbols even where the study used another organism, and not in the table's order.

Genes (33): GSDME, IL6, GSDMC, PYCARD, GSDMD, CASP9, GSDMB, NLRC4, CASP8, CASP3, SCAF11, AIM2, IL18, ELANE, TIRAP, NLRP7, NLRP1, CASP5, GPX4, PRKACA, IL1B, GSDMA, CASP6, PLCG1, NOD1, NLRP2, NLRP3, CASP1, CASP4, TNF, NOD2, NLRP6, PJVK
Column: Table1.XLSX-Table_S1-Genes
Caption: Click here for additional data file

Genes (25): GSDMC, SCAF11, TIRAP, CASP6, NLRP3, GSDME, PLCG1, GSDMB, GPX4, GSDMA, NOD2, CASP8, GSDMD, NLRP1, AIM2, PYCARD, CASP3, IL6, PRKACA, TNF, NOD1, CASP9, IL18, CASP4, CASP1
Column: Table1.XLSX-Table_S6-ARGgene
Caption: Click here for additional data file

Paper: PMC9194563
